Paper: PMC10284810
Gene lists read by software from the paper's tables and supplementary files (Rummagene). Names were converted to human gene symbols, whatever the organism studied; row order is not kept.

Column: 41598_2023_37310_MOESM1_ESM.pdf-10-Gene
Caption: yield of EVs was observed between MOMEV and PMOMEV with an average concentration of **1**  Supplementary Information
Genes (8): AKT1, GAPDH, IFNL1, IGF1R, IL10, IL15, OAS2, STAT3
